Paper: PMC8317390
Source: Rummagene, which extracts columns of genes from supplementary tables. Genes are given as human symbols even where the study used another organism, and not in the table's order.

Column: 12885_2021_8561_MOESM3_ESM.xlsx-Genne_diff_F_vs_NF-GeneSymbol; 12885_2021_8561_MOESM2_ESM.xlsx-Feuil1-GeneSymbol
Caption: four hybrids (H1-H4, Supplementary Fig. 1A), and analyzed the gene ontology (GO) of the 1**2**  Additional file 3
Genes (91): ABCB1, ACVR2B, AKAP8L, ALDH5A1, ALG5, BLOC1S2, C12orf60, C1orf21, C21orf91, C8orf34, CGRRF1, CISD2, CKAP5, CNIH1, COG2, CYP2J2, DBF4B, DENND11, ETFRF1, ETV5, FGFR1, FLT1, GAB1, GBP1, GSK3B, GZMA, H2AZ2, HECW1, HM13, HSCB, IL17RD, JKAMP, KLHL23, LAMTOR3, LEAP2, LSM1, LYL1, LYRM1, MCM2, MIB1, MIS18BP1, MRPL32, MTRFR, NCS1, NDFIP2, NOL6, OSTC, PCOLCE2, PFKP, PIGF, POLM, PPP1R3B, PPP2R3B, PRDX3, PRDX4, PRKCA, PROM2, PSIP1, PTGS1, PYGL, RCHY1, RMDN2, RNF34, RUNX2, SDF2, SEC11C, SERGEF, SETD9, SKIC8, SLC23A3, SMG1, SPICE1, STPG4, STRBP, SYNE2, SYTL4, TASOR, TBC1D4, TGDS, THSD4, TKT, TMEM154, TMEM208, TMEM50B, TTC3, TVP23B, UBXN7, UQCR10, USP27X, XTBD1, ZNF148
